Paper: PMC12711459
Gene lists read by software from the paper's tables and supplementary files (Rummagene). Names were converted to human gene symbols, whatever the organism studied; row order is not kept.

Column: Table_1.xlsx-Sheet2-Gene_Detail
Genes (10): MAP1LC3B2 CTSA RNF126 HACE1 ZNRF3 PPIL2 ATG7 DZIP3 NBR1 ULK1

Column: Table_2.xlsx-Sheet1-After_onset
Genes (7): IL17F IL5 IL10 IL2 IL6 IL4 IL17A
